Paper: PMC6162226
Source: Rummagene, which extracts columns of genes from supplementary tables. Genes are given as human symbols even where the study used another organism, and not in the table's order.

Column: 41598_2018_32972_MOESM2_ESM.xlsx-S2_DE_genes-Symbol
Caption: Supplemenetary table 2–5
Genes (904): ABHD10 ABHD17C ABLIM1 ACKR3 ACP3 ACTG2 ACY3 ADAM12 ADAMTS5 ADARB1 ADGRE1 ADRB2 ADTRP AEBP1 AFF2 AFF3 AGFG1 AICDA AKAP19 ALDH1L2 ALDH2 ALOX5 ALOX5AP ANGPTL2 ANK3 ANKRD13A ANKRD22 ANKRD33B ANO1 ANTXR1 AP1S2 AP1S3 AQP3 ARHGAP17 ARHGAP24 ARHGEF26 ARHGEF3 ARHGEF37 ARID3A ARNT2 ASAP1 ASB13 ASMT ASPHD2 ASPN ATP10D ATP5IF1 ATP8A1 AUTS2 B9D1 BACH2 BATF BATF3 BAZ2B BCAS4 BCL2 BCL2A1 BCL2L10 BCL2L14 BCL6 BCL7A BEND4 BEND5 BFSP2 BGN BICC1 BICD1 BLNK BMP7 BPGM BPNT1 BPTF BRWD1 BSPRY BTBD19 BTLA BTNL9 C18orf54 C1QA C1QB C1QC C1orf115 C3 C3orf52 C3orf80 C4orf46 CA8 CABLES1 CACNA2D1 CADPS CALD1 CALHM1 CALHM6 CALML4 CAMK1 CAMK2B CAMK4 CAMP CASP6 CCDC138 CCDC141 CCDC50 CCDC80 CCDC85A CCL11 CCL18 CCL22 CCL8 CCN2 CCN4 CCND2 CCR10 CCR7 CD109 CD163 CD1A CD1D CD22 CD274 CD44 CD69 CD83 CD8B CD9 CDC42SE2 CDC50B CDC6 CDH11 CDHR3 CDK14 CERS4 CFAP20DC CFAP263 CFAP299 CFLAR CGNL1 CHD2 CHDH CHML CHN2 CHRNA1 CHST2 CHST7 CIITA CILP CIP2A CLEC11A CLEC12A CLGN CLIC4 CLIP2 CMSS1 CNR1 COCH COL10A1 COL11A1 COL12A1 COL13A1 COL14A1 COL16A1 COL1A1 COL1A2 COL3A1 COL4A2 COL4A3 COL4A4 COL5A1 COL5A2 COL6A1 COL6A2 COL6A3 COL8A1 COL9A3 COMP CPNE3 CPNE5 CPVL CR2 CRACD CREB3L2 CREM CRISPLD1 CRYBA4 CSRNP3 CTH CTHRC1 CTPS2 CTSC CTSK CUX1 CUX2 CXCL10 CXCL11 CXCL14 CYB5R2 CYBRD1 CYP39A1 CYRIA CYSLTR1 DAAM1 DACT1 DAPL1 DCAF17 DCN DCTD DDIT4 DEF8 DENND3 DGKD DHRS9 DIP2C DNAI4 DNAJC10 DNAJC12 DNAJC6 DNASE1 DNASE1L3 DNER DOCK10 DPT DPYSL3 DRC9 DTX1 DUSP15 DUSP5 EBF1 EBI3 ECM1 ECM2 EDIL3 EEIG1 EEPD1 EFEMP2 EFNA5 EFNB2 EGFR EGR1 EHD1 EHHADH EIF5A2 ELL2 ELL3 ELOVL7 EMILIN2 EML1 EMP1 EMP2 ENAH ENPP3 ENTPD1 EPB41L2 EPB41L5 EPCAM EPHA3 EPHB1 EPS8 EPYC ERCC6L2 ERN1 ERP44 ETV6 EVL EYA2 FA2H FABP5 FADS3 FAIM FAM120C FAM149A FAM167A FAM169A FAM171A1 FAM3C FAM53B FAM81A FAP FAT1 FBLN1 FBLN2 FBN1 FBXO32 FCGR3B FCMR FCRL2 FCRL4 FCRL5 FGD6 FGFR1 FGL2 FIBIN FKBP11 FMNL3 FN1 FNBP1L FNDC1 FOXC1 FOXG1 FOXP1 FRK FRMD6 FSCN1 FSTL1 FUOM FUT8 FYTTD1 FZD3 GAB1 GANC GARRE1 GAS1 GATAD2B GATM GBA3 GBP5 GCLC GCNT1 GCSAM GDPD5 GFOD1 GFPT2 GGTA1 GLI3 GLIS2 GLT8D2 GLUL GMFG GNAL GNAZ GNG8 GNLY GPAT3 GPC6 GPM6A GPR183 GPR82 GPT2 GPX8 GRAMD1C GSTA4 GTSF1 GTSF1L GXYLT2 GYG1 GZMB GZMH H1-2 H2AC6 H2AC8 H2BC12 H2BC5 H4C8 HACD1 HACD4 HASPIN HCK HDAC1 HECW2 HEG1 HEPH HGSNAT HIP1R HLA-DOB HLA-DQB2 HLF HMCES HMCN1 HMGN5 HMHB1 HOMER1 HOOK1 HOPX HOXA3 HPDL HS2ST1 HSD11B1 HSF5 HSP90B1 HSPG2 HTR3A HTRA1 IBSP ICA1 ICOSLG ID4 IDH3A IER2 IFNG IGF1 IGFBP2 IGFBP5 IGFBP6 IGH IGSF3 IL10 IL10RA IL10RB IL12A IL12B IL16 IL17RB IL22RA2 IL2RA IL40 IL7 ILDR1 ILRUN INHBA INSR IQGAP2 IRAG2 IRF4 IRS1 ISL2 ISLR ITGAV ITGBL1 ITPKB IZUMO4 JADE3 JCAD JUP KANK1 KANK2 KCNA3 KCNJ1 KCNJ2 KCNK12 KCNN3 KDELR3 KDM3A KIAA1217 KIAA1549L KIF13B KIF21A KISS1R KLF12 KLF7 KLHDC9 KLHL14 KLHL21 KLHL23 KLHL24 KLHL5 KLHL6 LAMA4 LAMB1 LANCL1 LCK LEF1 LHPP LHX8 LILRA3 LILRA4 LILRB2 LIMA1 LIMD1 LIN28B LITAF LMO2 LMO7 LOX LOXL1 LOXL2 LPP LRCH3 LRRC15 LRRK2 LSAMP LTBP1 LTBP2 LUM LY9 LYL1 LYN LYPD6B MACIR MAD2L1 MAGI2 MAML3 MAN1A1 MAP1B MAP2 MAP3K1 MAP3K13 MAP3K7CL MAP4K4 MAPK10 MARCKSL1 MARCO MAST2 MAT2A MCC MCCC2 MCOLN2 ME1 ME2 MEF2C METTL8 MFAP2 MFAP5 MFGE8 MFHAS1 MGAT5 MGMT MGST1 MIB2 MICAL2 MLKL MME MMP2 MMP20 MMP7 MMP9 MNDA MOB3A MOCOS MPEG1 MRC1 MRC2 MRPL44 MS4A4A MS4A6A MSRB1 MSRB3 MSX1 MT1F MT1G MT1H MT1M MT1X MTCL1 MUC16 MUCL3 MXRA5 MXRA8 MYB MYBL1 MYH11 MYO1B MYO1E MYO9A MYOCD MYRIP MZB1 NABP1 NAP1L3 NAPSA NAV2 NCF2 NCR3LG1 NEBL NEK6 NELL2 NETO2 NFKBID NFKBIZ NIBAN3 NIPA2 NLK NLN NLRC3 NLRP11 NLRP4 NLRP7 NMU NNMT NOX4 NPNT NR3C1 NRROS NT5DC2 NTM NTRK2 NUP62CL NXT2 OAS1 OIP5 OLFML3 OMD OSBPL3 P2RX5 P2RY10 P2RY12 P2RY14 P2RY8 P4HA2 PAG1 PAK1 PALD1 PALLD PAPLN PARP15 PARVA PBX1 PCED1B PCOLCE PDE4B PDE4D PDE8B PDE9A PDGFC PDGFD PDGFRA PDK3 PDLIM1 PDLIM3 PDLIM4 PDPN PDZRN3 PDZRN4 PECR PHACTR1 PHACTR2 PHLPP1 PID1 PIGR PIK3CG PIM1 PIM2 PIP4K2A PITPNC1 PKHD1L1 PKIB PLAC8 PLAG1 PLAT PLBD1 PLCXD2 PLEKHA5 PLEKHF2 PLOD2 PLS3 PMAIP1 PMEPA1 PMP22 PNMA6A PNP POLR3G POSTN PPIC PPP1R1C PRDM1 PRDM15 PRELP PRF1 PRPSAP2 PRSS23 PSD3 PSMA8 PSTPIP2 PTGER4 PTGFRN PTGIS PTGS1 PTK2 PTN PTPN1 PTPN12 PTPN2 PTPRD PTPRS PXDNL PYGO1 PYHIN1 QPCT RAB29 RAB33A RADX RAPGEF5 RAPH1 RARRES2 RASEF RASGRF1 RASGRP2 RASL11A RBFOX2 RBM6 RCAN2 RCAN3 RDX RECK REEP1 REL RETREG1 RFTN1 RGCC RGS16 RGS5 RGS7 RGS8 RNASE6 RNF183 RNGTT ROBO1 RPRD1B RRAS2 RSPH14 RTN2 RTP4 RTTN RUBCNL RUNX2 S100A4 S100A8 S100A9 S100Z S1PR1 S1PR2 SACS SAMD9L SATB1 SDR16C5 SEC11C SEL1L3 SEMA3C SEMA5A SERPINA1 SERPINA9 SERPINB8 SERPINE2 SFRP2 SFRP4 SFTPB SH2B2 SH3BP5 SH3D19 SH3KBP1 SH3TC1 SHISA8 SIDT1 SIGLEC10 SIGLEC6 SKIL SLA SLAIN1 SLAMF1 SLAMF7 SLC12A2 SLC12A8 SLC16A9 SLC19A2 SLC1A1 SLC25A27 SLC25A30 SLC27A5 SLC2A10 SLC2A13 SLC30A4 SLC38A5 SLC44A5 SLC4A8 SLC6A16 SLCO5A1 SLIT2 SMAD5 SMAD7 SMARCA4 SMKR1 SMOC2 SNX18 SNX22 SNX29 SNX7 SOBP SORBS2 SORL1 SOX5 SOX9 SP140 SPAG16 SPARC SPCS3 SPIB SPIC SPINK2 SPOCK1 SPON1 SPRED2 SRGN SSBP2 SSBP3 SSTR2 ST6GALNAC4 STAG3 STAMBPL1 STAP1 STEAP1 STK17A STK40 STRBP STS STXBP6 SUB1 SUGCT SULF1 SUSD1 SWAP70 SYBU SYNE1 SYNE2 SYPL1 SYT17 SYTL4 TANC1 TASOR2 TBC1D8B TBL1X TBL1XR1 TCF4 TCL1A TEAD1 TENT5C TERF2 TESC TET2 TEX9 TFDP2 TFPI2 TFRC TGFB1I1 TGIF1 THBS1 THBS2 THY1 TIMP1 TIMP3 TLE1 TLR8 TMC6 TMED8 TMEM119 TMEM132B TMEM38B TMEM45A TMEM47 TMOD2 TNFAIP8 TNFRSF13B TNKS TOB2 TOX TOX2 TP53INP1 TPBG TPCN1 TPD52 TPM1 TPRG1 TRAM2 TRIB2 TRIM36 TRPM4 TSHZ1 TSPAN6 TSPYL5 TTC39C TTC9 TUSC1 UBE2H UBR3 UCHL1 UNC5B USP2 USP34 USP46 USP53 VAMP1 VAMP5 VASH2 VCAN VCL VGLL3 VGLL4 VNN2 VPREB3 VSIG4 VSNL1 WNT2 XBP1 XK ZBTB20 ZBTB32 ZBTB8A ZCCHC14 ZCCHC7 ZDHHC21 ZEB2 ZFAND4 ZFHX3 ZMAT1 ZNF101 ZNF318 ZNF385C ZNF503 ZNF511 ZNF521 ZNF595 ZNF608 ZNF614 ZNF652 ZNF711 ZNF804A ZPBP2 ZSCAN2
